Paper: PMC4598646
Gene lists read by software from the paper's tables and supplementary files (Rummagene). Names were converted to human gene symbols, whatever the organism studied; row order is not kept.

Column: v1.xml-Table_2-Symbol
Genes (19): CCND3, CDKN2D, CCNE1, CDKN2C, CDK4, CCND2, E2F1, CCNE2, CDKN2B, RBL1, CDKN1B, CDK1, RBL2, RB1, CDK6, CDKN2A, CDKN1A, TK1, CCND1
